Paper: PMC10098050
Gene lists read by software from the paper's tables and supplementary files (Rummagene). Names were converted to human gene symbols, whatever the organism studied; row order is not kept.

Column: JCLA-37-e24855-s001.docx-0-Gene
Caption: covered 100 SNPs of 52 genes, and a full gene deletion of CYP2D6 (Table **S1**)  Tables S1–S9  Click here for additional data file
Genes (50): ABCB1 ADD1 ADRB1 ADRB2 AGTR1 ALDH2 ALOX5 ANKK1 APOE C11orf65 CHIA COMT CRHR1 CYP1A1 CYP2B6 CYP2C19 CYP2C9 CYP2D6 CYP3A5 CYP4F2 DRD2 EPHX1 G6PD GRIK4 HLA-A HLA-B HTR1A IFNL4 ITPA LDLR LTA4H LTC4S NAT2 NOS1AP NUDT15 OPRM1 POLG PPARG SCN1A SCN2A SLC22A1 SLC22A2 SLC47A1 SLCO1B1 STXBP1 TPMT UGT1A1 UGT1A4 UGT2B15 VKORC1

Column: JCLA-37-e24855-s001.docx-1-Gene
Caption: covered 100 SNPs of 52 genes, and a full gene deletion of CYP2D6 (Table **S1**)  Tables S1–S9  Click here for additional data file
Genes (10): CYP2C19 CYP2C9 CYP2D6 CYP3A5 G6PD HLA-A HLA-B IFNL4 SLCO1B1 UGT1A1

Column: JCLA-37-e24855-s001.docx-2-Gene; JCLA-37-e24855-s001.docx-7-Gene; JCLA-37-e24855-s001.docx-8-Gene
Caption: covered 100 SNPs of 52 genes, and a full gene deletion of CYP2D6 (Table **S1**)  Tables S1–S9  Click here for additional data file
Genes (7): CYP2C19 CYP2C9 CYP2D6 CYP3A5 NUDT15 TPMT UGT1A1

Column: JCLA-37-e24855-s001.docx-3-Gene; JCLA-37-e24855-s001.docx-6-Gene
Caption: covered 100 SNPs of 52 genes, and a full gene deletion of CYP2D6 (Table **S1**)  Tables S1–S9  Click here for additional data file
Genes (14): CYP2C19 CYP2C9 CYP2D6 CYP3A5 CYP4F2 G6PD HLA-A HLA-B IFNL4 NUDT15 SLCO1B1 TPMT UGT1A1 VKORC1
